Paper: PMC5295821
Gene lists read by software from the paper's tables and supplementary files (Rummagene). Names were converted to human gene symbols, whatever the organism studied; row order is not kept.

Column: NIHMS809908-supplement-supp_table7-11.xlsx-Supplementary_table_9-Gene_symbol
Caption: by combining the published data from the Mouse Genome Informatics (MP terms listed in **Supplementary Table 7**)
Genes (56): CPT2, AGL, SLC24A4, SATB2, THRA, CANT1, CHRNB2, ECM1, TRMT1, SLC1A3, ZHX3, SIRT1, NPC1, ETHE1, BBS4, UBE2B, F7, KRT2, NEDD4L, GPSM2, CHST6, MASP1, GNB5, PCSK1, FGF3, PTPN14, KRT5, ABCB11, RSPH9, NCS1, EXOSC3, SLC20A2, SNAI2, F2, NOBOX, CSF3R, RORA, EPB41, CTSD, JAM3, PNPLA1, AMPD1, RDX, BBS7, SMOC1, TWIST2, CA4, HMGA1, ARHGEF15, ACVR2B, EDAR, NTRK2, PARP1, FZD4, SETBP1, CDK4

Column: NIHMS809908-supplement-supp_table7-11.xlsx-Supplementary_table_10-Gene_symbol
Caption: by combining the published data from the Mouse Genome Informatics (MP terms listed in **Supplementary Table 7**)
Genes (126): ANKS6, SCRIB, SDHC, EPAS1, DDOST, CASQ2, ATR, SUFU, DNM1L, TBX4, GOSR2, TEAD1, HTR2B, CEP164, PPARG, COQ2, F10, FLNB, DCC, DAAM1, NTRK1, PHF6, CACNA1S, DHODH, CLCF1, KRT8, BMS1, FUS, KRIT1, GYG1, NUBPL, FGF9, RAB23, RECQL4, PALB2, SDHA, DPM1, SLC2A2, PIGL, SLC6A5, IVD, NDUFS7, PSPH, FGFR1, ATRIP, SHH, ACVR1, SCN4A, FGF8, DHFR, MLLT3, PAX4, PRPF31, KARS1, SLC40A1, DEPDC5, DACH1, LMBRD1, FAM20C, DNAAF2, MAPKAP1, CHRNA1, BBS10, SLC25A3, COQ6, SRD5A3, RAF1, RYR2, ZBTB24, PSEN1, ORC1, PDGFRB, EYA4, EPC2, CLDN1, WRAP53, RAPSN, UQCRB, NDUFS1, YARS1, RNF20, XRCC3, EXOC8, AVP, MSX1, ATXN10, LIFR, SDHB, ATP2A1, JUP, EIF2B4, PITX2, MED25, ATP5F1E, SLC52A2, DPM2, DIAPH3, ADAR, SCNN1B, PRPS1, ANKRD11, MOGS, AHCY, NDUFA8, ADSL, PC, PEX26, ABCA1, SNRNP200, MOCS2, EOMES, FGF10, ALG2, LMNA, DICER1, INPP5E, ATP1A3, KIF1B, GFPT1, KDM5C, FADD, BAG3, ATP6V0A4, ERCC3, EIF2B3, ATP2A2

Column: NIHMS809908-supplement-supp_table7-11.xlsx-Supplementary_table_11-Gene_symbol
Caption: by combining the published data from the Mouse Genome Informatics (MP terms listed in **Supplementary Table 7**)
Genes (22): PREP, ATP6V1B2, SMC5, FOXJ3, ZNF496, NEMF, DHX30, TMEM63B, ZMIZ2, PRDM10, RSBN1, CASZ1, CTR9, DCP2, CHD4, RUFY3, COG3, MAT2A, ZNF536, MYO18A, SYNPO2, CASC3
